Paper: PMC12059990
Gene lists read by software from the paper's tables and supplementary files (Rummagene). Names were converted to human gene symbols, whatever the organism studied; row order is not kept.

Column: cjc-43-05-424.nxml-表1-Target
Genes (9): FOLH1, AFP, PTK7, CD63, CD109, ERBB2, MUC1, YBX1, CD274
